Paper: PMC12484610
Source: Rummagene, which extracts columns of genes from supplementary tables. Genes are given as human symbols even where the study used another organism, and not in the table's order.

Column: 41598_2025_Article_11698.nxml-Table_1-λ1_Control_node_regulators
Genes (8): CCN5 NDRG1 CREB3 MMP9 PAX5 WNT5A TBX3 AKT2

Column: 41598_2025_Article_11698.nxml-Table_2-λ2_Control_node_regulators
Genes (7): YAP1 SPDEF TEAD2 ERBB3 CCN5 CADM1 ITGB6

Column: 41598_2025_Article_11698.nxml-Table_4-Control_node_regulators
Genes (9): EGFR TWIST2 YAP1 CD82 MRTFA SPEN AR RECK ETV5
